Paper: PMC11395239
Source: Rummagene, which extracts columns of genes from supplementary tables. Genes are given as human symbols even where the study used another organism, and not in the table's order.

Column: 12916_2024_3611_MOESM1_ESM.docx-3-Primers
Genes (19): CEBPB GAPDH HOXC8 HSP90AA1 HSP90AB1 HSP90B1 JUND MUC2 MUC4 MUC5B NFKB1 PITX2 S100A8 S100A9 SMARCA4 TFF3 TNF XBP1 ZG16
